Source: Rummagene, which extracts columns of genes from supplementary tables. Genes are given as human symbols even where the study used another organism, and not in the table's order.

Genes (135): ACTB, ACTG1, ADAM12, ARRDC3, ATP5F1A, B2M, BSG, CALR, CANX, CCSAP, CD59, CD63, CDKN1C, CEBPA, CGA, CGB5, CGB8, COL1A2, COL3A1, COL4A1, COL4A2, CRIM1, CSH1, CTSB, CYP19A1, DAB2, DDB1, EBI3, EEF1A1, EEF2, EIF4A1, ENO1, EPAS1, ERV3-1, FBLN1, FBN2, FLT1, FN1, FSTL3, FURIN, GAPDH, GDF15, H1-2, H1-3, H1-4, H1-5, H2AC12, H2AC16, H2AC17, H2AC20, H2AC21, H2AC4, H2AC6, H2AC7, H2AC8, H2BC11, H2BC17, H2BC3, H2BC5, H2BC9, H3C1, H3C10, H3C12, H3C2, H3C3, H3C4, H3C6, H3C7, H3C8, H4C16, H4C2, H4C3, H4C4, H4C6, H4C8, HBE1, HSD17B1, HSD3B1, HSP90AB1, HSP90B1, HSPA5, HSPA8, HSPB8, HTRA1, IFI30, IFI6, ITM2B, KISS1, KRT18, KRT19, KRT8, LEP, MAN1A2, NIBAN2, PAGE4, PAPPA, PAPPA2, PEG10, PLIN2, PPIB, PSG2, PSG3, PSG4, PSG5, PSG6, PSG9, QSOX1, RPL10A, RPL11, RPL13, RPL18, RPL19, RPL37A, RPL4, RPL5, RPLP0, RPS11, RPS12, RPS14, RPS16, RPS18, RPS4X, RPS5, RPS6, RPS8, SAT1, SDC1, SLC2A1, SPINT2, SPP1, TFPI, TFPI2, TGM2, TPT1, VGLL3
Column: srep38439-s2.xls-ETP-Unnamed_1
Caption: Supplementary Dataset 1

Genes (175): ACTB, ACTG1, ADAM12, ADM, AKR1B1, ANGPT2, ANXA1, ANXA5, ARF1, ATP5F1A, B2M, BSG, CANX, CD164, CD59, CD63, CDKN1C, CEBPB, CGA, CGB5, CGB8, CLIC4, COL1A2, COL3A1, COL4A1, COL4A2, COL6A2, COTL1, CRIM1, CSH1, CTSL, CYP11A1, CYP19A1, DDB1, DLK1, DNAJB1, EBI3, EEF1A1, EEF1G, EEF2, EIF3E, EIF4A1, ENO1, EPAS1, EZR, FBLN1, FLT1, FSTL1, FSTL3, FTL, FURIN, GABARAPL1, GAPDH, GDF15, GPC3, GRN, GSTP1, H1-2, HBE1, HEXB, HSD17B1, HSP90AA1, HSP90AB1, HSP90B1, HSPA5, HSPA8, HSPB8, HTRA1, IFI30, IFI6, IGF2, IGFBP3, ITGA5, ITGB1, ITM2B, JUND, KISS1, KRT18, KRT19, KRT23, KRT7, KRT8, LEP, LIFR, MCL1, MEST, MYL12B, NIBAN2, NOTUM, OAZ1, PAGE4, PAPPA, PAPPA2, PDIA6, PEG10, PERP, PLIN2, PPIB, PRDX1, PSAP, PSG1, PSG2, PSG3, PSG4, PSG5, PSG9, PTMA, PTTG1IP, QSOX1, RASA1, RHOBTB3, RPL10, RPL10A, RPL11, RPL13, RPL13A, RPL18, RPL19, RPL26, RPL27, RPL30, RPL32, RPL35, RPL35A, RPL36, RPL37, RPL37A, RPL39, RPL4, RPL5, RPL7A, RPLP0, RPN2, RPS11, RPS12, RPS14, RPS15A, RPS16, RPS18, RPS19, RPS2, RPS20, RPS24, RPS4X, RPS5, RPS6, RPS8, RPS9, S100P, SAT1, SDC1, SERF2, SERPINE1, SLC16A3, SLC2A1, SLC2A3, SLC3A2, SLC40A1, SLC43A2, SPARC, SPINT2, SPP1, SQSTM1, TFPI, TFPI2, TIMP3, TINAGL1, TMBIM6, TMSB10, TPT1, TUSC3, UBC, VGLL3, VIM, WSB1
Column: srep38439-s2.xls-RPL-Unnamed_1
Caption: Supplementary Dataset 1

Genes (163): ABAT, ABLIM3, ACACB, ACAN, ACOX2, ACTA2, ACTG2, ADAMTS18, ADAMTS5, ADGRG4, AGTR1, AHI1, AHNAK2, ANK1, ANKRD30BL, ANXA3, AP2S1, APLN, APOLD1, ARAP2, ATXN3L, BOK, BOLA2B, C3, CABLES2, CCDC3, CD34, CGN, CHML, CLEC14A, COL4A6, COMT, CRACDL, CREBRF, CRELD1, CRELD2, CSGALNACT2, CTSE, DAAM2, DDX60L, DENND3, DIPK2B, DLGAP1, DLL1, DLL4, DNAJA4, DPP10, DUOX1, DUS2, EDNRA, EEF2KMT, EGFLAM, EPB42, FADS2, FBXW4, FCGR3A, FER, FGD4, FOXJ3, FYN, FZD7, GATM, GFRA2, GOT1, GPX7, HEATR4, HIPK3, HLA-DRA, HMGCS2, HOMER1, ICAM2, ICOSLG, IGSF10, IHO1, INPP5D, ITGA4, ITGA9, ITGAX, IVD, KDR, KEL, KRTCAP2, LTF, LYZ, MDFI, MICA, MME, MTSS1, MUC5B, MYO18B, NBPF3, NCOA7, NDUFB11, NGFR, NID2, NPAS3, NTN4, NUDT18, OLFML2B, PALM2AKAP2, PATJ, PCDH12, PCOLCE, PDE10A, PEX6, PIP5K1B, PKP3, PLA2G5, PLEKHF1, PODXL, POF1B, PPP1R16B, PRG2, PRSS35, PRXL2A, PTH2R, PTMS, RAPGEF5, RBM20, RHD, RNF217, RTL1, RTN4, SCAND3, SCN11A, SDC3, SGK2, SH2D3C, SLC1A2, SLC26A1, SLC45A4, SLC4A1, SPAG17, SPARC, SPRY1, SPTA1, SPTB, SRRM4, STAB2, STON2, TAL1, TARBP1, TCEANC, TDRD12, THNSL2, THY1, TNFRSF19, TNFSF10, TRIM56, TRPC6, TRPM2, TSPAN15, TSPAN5, VWCE, VWF, WNT7A, XDH, ZNF148, ZNF316, ZNF584, ZNF816, ZSCAN23, ZSCAN9
Column: srep38439-s7.xls-Placental_diff_exp_mat_age-Unnamed_1
Caption: Supplementary Dataset 6

Genes (347): ABCB1, ABHD17A, ACHE, ACKR3, ACSS1, ACVR1B, ADAM12, ADAMTS6, ADCY1, ADCY7, ADGRE2, ADGRL3, ADHFE1, ADRA2C, AEN, AKAP12, AKNAD1, AKR1B1, ALDH1A2, ALDOA, ALDOC, ANK3, ANKRD1, ANPEP, AQP1, AQP9, ARHGAP26, ARHGAP27, ARL4D, ARRDC2, ATF4, BAG3, BIRC3, C11orf96, C1R, C1S, C1orf122, C3, C5AR1, C6orf132, CAPNS1, CAVIN1, CCK, CCN1, CCN2, CD44, CD74, CDC37, CEBPD, CHST15, CKB, CLDN6, CLEC11A, CLIP2, CLRN1, CLU, CMTM3, COL12A1, COL18A1, COL2A1, COL6A1, COL6A2, COL9A3, COXFA4L2, CP, CRY1, CSTB, CTSV, CXCL8, CXCR4, DACT1, DDAH1, DNAJB1, DPP7, DRAM1, DUSP14, EFEMP2, EHD3, EIF4EBP1, EMP1, EMP3, ENO2, EPHA2, EPOP, EPPK1, EREG, ERV3-1, EXTL1, F2R, F2RL1, FAM20C, FAM234B, FBL, FBLIM1, FBXL14, FCN1, FER1L5, FGF2, FGR, FKBP10, FKBP4, FMOD, FOXF1, FSCN1, FTH1, FZD7, G0S2, GADD45A, GADD45B, GAS1, GH2, GPNMB, GPRC5A, GPX3, GPX4, H1-2, H1-3, H1-4, H1-5, H1-6, H2AC11, H2AC12, H2AC13, H2AC14, H2AC15, H2AC16, H2AC20, H2AC21, H2AC4, H2AC6, H2AC8, H2BC11, H2BC13, H2BC14, H2BC17, H2BC3, H2BC5, H2BC9, H3C1, H3C10, H3C12, H3C13, H3C2, H3C3, H3C4, H3C6, H3C7, H3C8, H4C1, H4C13, H4C16, H4C2, H4C3, H4C4, H4C5, H4C6, H4C8, H4C9, HBEGF, HCFC1R1, HIC1, HLA-A, HLA-B, HLA-DRB1, HMGA1, HMOX1, HNRNPA0, HSPA1A, HSPA1B, HSPA6, HSPH1, HTRA3, ICAM1, IER3, IFFO2, IGFBP1, IGFBP2, IGFBP4, IGFBP5, IGFBP6, IGFBP7, IKZF2, IRX2, ISLR, ITGAX, KIAA0319, KLF16, KLF5, LAIR2, LAMA3, LAMB3, LAPTM5, LASP1, LAYN, LFNG, LGALS14, LIF, LNPEP, LRRK2, LSP1, LSS, MAD2L1BP, MAGEA11, MAP2K1, MAPK3, MARCKSL1, MARVELD3, MBOAT7, METTL24, MEX3B, MFAP4, MMP11, MYADM, MYC, MYLK, MYO1F, MYO1G, MZT2B, NAALADL2, NAMPT, NBL1, NECTIN2, NLRP12, NNMT, NOP16, NOS3, NR2F1, NR4A1, NRCAM, NRSN1, NUPR1, OR56B2, OSM, OTOGL, P4HA1, PAEP, PALM, PAPPA, PAPPA2, PCDH11X, PCOLCE, PDLIM1, PEA15, PERP, PFKFB3, PHC2, PHLDA1, PI4K2A, PIGR, PIK3R5, PITX1, PKDCC, PLAUR, PLCXD2, PLEKHH1, PLTP, PPDPF, PPP1R18, PPP2CB, PRELID1, PTPRQ, RAB20, RAB3B, RARA, RASSF5, RELB, RGS2, RHBDF2, ROR2, RPL10, RPL8, RPLP0, RPLP1, RPLP2, RPS15, RPS19, RPS2, RPS6KA6, RRAD, S100A10, S100A13, SBNO2, SCAPER, SCARA5, SDC4, SEMA6B, SERTAD1, SEZ6L2, SFN, SGK1, SLA, SLC16A2, SLC18A2, SLC1A1, SLC1A2, SLC25A35, SLC26A7, SLC2A11, SLC30A2, SLC34A2, SLC75A1, SLCO2A1, SLPI, SMIM3, SMOX, SNAI1, SOCS3, SOD2, SORL1, SPARC, SPHK1, SPNS2, SPSB4, SRCIN1, SRF, STON2, SYBU, TACC2, TCHH, TENT5B, TES, TGM2, THBS1, THEMIS2, THSD7A, TIMP1, TLCD3A, TMUB1, TNFRSF10D, TPT1, TRIM40, TRIM8, TRPV6, TSPAN2, TSPYL2, TTBK2, UGCG, VEGFA, WDR45B, ZBTB2, ZFAND2A, ZFP36L2, ZNF117, ZNF516, ZNF554, ZNF787, ZYX
Column: srep38439-s6.xls-RPL1_v_1_Trim_ETP-Unnamed_1
Caption: Supplementary Dataset 5

Genes (91): ABCB1, ADHFE1, ANK3, ANKRD1, AQP1, ARHGEF37, ASB2, C11orf96, CCK, CCN4, CD320, CLIC5, CP, CSH1, CSH2, CSHL1, CXCL8, DDIT4, DDX3Y, ENO2, EPHA2, EPHB6, EPOP, EPPK1, ERV3-1, F13A1, F2R, FOLR2, GH1, GH2, GPNMB, HBE1, HBG2, HBZ, HLF, HMGCS2, HOPX, HSD11B2, HSPA1A, HSPA1B, HSPA6, IGFBP1, KATNBL1, KDM5D, LEP, LGALS14, LIF, LOX, LTF, LYPD5, MAGEA10, MMP11, NCMAP, NRCAM, OSM, OTOGL, PADI1, PAEP, PAPPA, PCDH11Y, PIGR, PKHD1, PLAC1, RPS4Y1, SCARA5, SERPINB2, SLC18A2, SLC25A35, SLC26A7, SLC2A3, SLC34A2, SLC4A1, SLCO2A1, SLPI, SPNS2, SPP1, STAT4, TCHH, TCHHL1, TFPI2, THBS1, TNC, TRIM40, TRPV6, USP9Y, UTY, VEGFA, XDH, ZFY, ZNF117, ZNF554
Column: srep38439-s6.xls-RPL1_v_RPL2_comparison-Unnamed_1
Caption: Supplementary Dataset 5

Genes (80): ALDH4A1, ARL4C, ATF4, C1orf122, C3, C3AR1, CAPNS1, CD74, CDC37, CTSA, EGR1, FAM20C, FRZB, FTL, GPX4, GRINA, H1-2, H1-3, H1-4, H1-5, H2AC11, H2AC12, H2AC13, H2AC14, H2AC15, H2AC20, H2AC21, H2AC6, H2AC8, H2BC11, H2BC13, H2BC14, H2BC18, H2BC3, H2BC5, H2BC9, H3C1, H3C10, H3C12, H3C13, H3C2, H3C3, H3C6, H3C8, H4C1, H4C11, H4C13, H4C16, H4C4, H4C5, H4C6, H4C9, HNRNPA0, ICAM1, LAMB3, LAPTM5, LRG1, MAPK3, MDK, NBL1, NINJ1, NRSN1, OR56B2, PDLIM1, PERP, PHLDA2, PI4K2A, PIGT, PLTP, PPP2CB, PRELID1, RAB35, RHBDF2, SLC16A2, SLC75A1, SLC7A4, SYNGR2, TMUB1, WBP2, ZFP36
Column: srep38439-s4.xls-S3a_RNA-Seq-Unnamed_1
Caption: Supplementary Dataset 3

Genes (79): ALDH4A1, ARL4C, ATF4, C1orf122, C3, C3AR1, CAPNS1, CD74, CDC37, CTSA, EGR1, FAM20C, FRZB, FTL, GPX4, GRINA, H1-2, H1-3, H1-4, H1-5, H2AC11, H2AC12, H2AC13, H2AC14, H2AC15, H2AC20, H2AC21, H2AC6, H2AC8, H2BC11, H2BC13, H2BC14, H2BC18, H2BC3, H2BC5, H2BC9, H3C1, H3C10, H3C12, H3C13, H3C2, H3C3, H3C6, H3C8, H4C1, H4C11, H4C13, H4C16, H4C4, H4C5, H4C6, H4C9, HNRNPA0, ICAM1, LAMB3, LAPTM5, LRG1, MAPK3, MDK, NBL1, NINJ1, NRSN1, OR56B2, PERP, PHLDA2, PI4K2A, PIGT, PLTP, PPP2CB, PRELID1, RAB35, RHBDF2, SLC16A2, SLC75A1, SLC7A4, SYNGR2, TMUB1, WBP2, ZFP36
Column: srep38439-s4.xls-S3b_Top_loci_grouped-name
Caption: Supplementary Dataset 3

Paper: PMC5143936
